Paper: PMC5097392
Gene lists read by software from the paper's tables and supplementary files (Rummagene). Names were converted to human gene symbols, whatever the organism studied; row order is not kept.

Column: 12931_2016_459_MOESM1_ESM.docx-0-Nearest_Gene
Genes (11): FOLR3, SH3TC1, LPO, GABRR1, ELOVL3, CD72, TAMALIN, RBFOX2, IFNGR2, FAXDC2, MAML1

Column: 12931_2016_Article_459.nxml--Nearest_Gene
Caption: associated with COPD and lung function measurements in genome-wide association studies (GWAS) (see Table **4**)  COPD-related Genes from WGCNA blue comethylation moduleGRASPFXYD1/LGI4MAML1NOTCH4FOLR3CD72LPOGABRR1SH3TC1RBFOX2IFNGR2ELOVL3SERPINA1FAM13ATNS1PPT2CHRNA5PPAP2BCHRNA3RARBCHRNA4ARMC2CCDC38MECOMADAMTS19HHIPZKSCAN3/ZSCAN31
Genes (25): MECOM, CHRNA4, CHRNA5, HHIP, FAM13A, RBFOX2, RARB, GABRR1, IFNGR2, PPT2, CD72, LPO, FOLR3, NOTCH4, SERPINA1, ADAMTS19, MAML1, ARMC2, ELOVL3, CCDC38, PLPP3, SH3TC1, TNS1, CHRNA3, TAMALIN
